Gene lists read by software from the paper's tables and supplementary files (Rummagene). Names were converted to human gene symbols, whatever the organism studied; row order is not kept.

Genes (1612): PYDC2, TTC12, EXOC6, FREM3, NRXN1, PHKA1, KHDRBS3, VANGL1, CLSTN2, SEMA4G, BMAL1, KMO, LSM11, PRPS2, PPP1R1B, LRRC4, CLEC18B, MEDAG, VWA5A, MTCL1, SNAP25, POSTN, ATP2B4, CSGALNACT1, GLS, KCNH3, ARHGEF25, TARS3, SLC36A1, EPN3, OCEL1, SKAP2, TFRC, LDAF1, MC1R, CCNO, FAM89A, OXCT1, LMO4, ADRA1B, PPEF1, SYT6, GARIN1B, CDHR1, PPP1R14C, DIRAS1, ST6GALNAC5, SMOC2, BNIP2, SLC35D3, PRL, FAM162B, NAV3, SCN7A, ALCAM, MPND, MOB1B, MATN2, ESYT1, PPP3CA, LUZP1, TMEM272, GDAP1L1, CAMK2G, TTN, KCNH1, ZIC1, METTL21A, IFNLR1, CAMK1D, ALKAL2, DACT1, OSBPL10, ADCYAP1R1, TP53I11, DCBLD1, FABP6, KCNMB2, TMED7, ASF1A, NLK, DCLK1, RRAS2, DCP2, CAMKMT, VAT1, TNN, PDE1A, RND1, SLC6A7, KRT31, PCDH17, PLEKHG5, NPTX2, IGDCC4, SH2D1B, EMX1, HOMER1, SLC16A7, ELFN1, PELI3, KCNG1, TAMALIN, MYBPHL, PRKG2, IRAG1, UBE2QL1, PCDH12, TSPAN18, CACNB3, TAC1, EIF5A2, EFR3A, FBXW7, RILPL2, SRGAP1, GSTT2, DRC11, EXD1, CCDC191, KHDRBS2, PRICKLE1, HOOK2, SOX11, SGTB, PRSS2, VWC2L, SPHKAP, YWHAH, OXTR, SPON2, CSMD1, C1QL1, ARHGEF5, SSTR1, ERBB2, VPS37A, ZFHX4, TBC1D26, GARIN5A, COL19A1, NAP1L2, ZFPM2, CDC7, PRTN3, PPM1A, BMERB1, LMO3, CRHBP, SORL1, RORA, MANF, DRAXIN, SYT13, MME, SPATS2, SERPINF1, ST8SIA6, CDR2L, NRN1L, PRSS16, LRCH2, KCNA2, RASGEF1C, MAN1C1, DNAJB4, FAM3C, KCNA1, AUNIP, CHRNA3, SPAG17, CAMTA1, DCBLD2, APOL2, TMEM200A, EIF4E1B, ATP11C, AMDHD1, NEFH, MOB3B, ELMO3, PTTG1, SLCO4A1, CCDC39, ZBTB20, PHLDA2, PKDCC, CALHM6, ADRA2C, CNTLN, GYPE, EPCAM, GPR20, RPH3A, AQP9, ZNF516, ZNF503, ULBP2, PRAP1, SCN3B, CDH12, DHRS13, CCNI, STMN1, PEX5L, HEBP2, ONECUT2, STX1A, NCK2, AGBL4, BMPER, SH2D3C, ABHD3, DENND2D, ZBBX, TUBGCP4, PGM2L1, RAB15, LXN, SERPINH1, TAGLN3, EFEMP1, PPM1M, EFHD2, DUSP2, VAMP1, HAPLN1, TBL1Y, KCNMA1, PLEKHA7, CRACDL, FUT9, KCNIP3, OR52K2, HOPX, RXFP1, SOHLH1, DIPK1C, ANK1, SH3GL2, CRIP2, ENKUR, PSMG3, RXRG, SPRN, ENO2, LRMDA, RSPH14, HS3ST5, S100Z, GPR149, TEX29, SAMD12, SIL1, ABCC8, POU3F4, EXTL1, IFT57, RCAN2, CAMK1G, GRID2, ITGA11, RIIAD1, NAGPA, NPY, EPDR1, NGB, CHAT, ACVR1, COL5A1, LIPG, FHDC1, PARD3B, MCF2, FNBP1L, RHOC, PPP1R17, LHX9, CRH, LRPAP1, PIRT, RCAN3, HRH1, TMEM45A, CTSO, PRDM2, GBP3, SRPK1, PAK5, SYNDIG1L, VSTM1, STEAP2, EPHA3, GALNT14, SLC35F1, CCBE1, UCHL3, FILIP1, FEZF2, FEZF1, SULF2, ICAM5, WDR44, MREG, ETS2, ITPR1, EEPD1, CENPF, KLB, FLRT2, FABP5, PRKCD, SNTB2, CDH13, SOWAHB, NUPR1, RGS12, SLC60A1, SLC24A2, WWTR1, CAPSL, FAM117A, IGSF5, ASB2, TCF4, CREG2, SOSTDC1, SIRT4, CDK14, TWIST2, TPBG, ACAN, CYP7B1, SLC30A1, GBX2, UPK1B, FLRT3, STRIP2, ADAM12, PROSER2, GATB, NGEF, CAMKK2, STX3, CD99, FABP7, PDS5B, FAM20A, CNR1, EHBP1L1, WNT4, SYNPO2, LRRC46, NHERF2, SLC16A8, ENTREP1, LEMD1, ESRRG, APBB1, GINS3, UPP2, ATOH7, SETBP1, PREP, HGF, IGF2BP2, CERS6, DENND2C, PRSS23, ADCY2, SESN3, RDH10, SYNE4, OVOL2, DNER, TEX9, POPDC3, BTN3A2, FAP, CLSPN, MINAR1, KANK4, SEZ6L, DIRAS2, PAK1, KCTD12, JDP2, TWF2, PDXP, PCDH20, WNT3, RIPOR2, RADX, FNDC1, GATA3, CNN1, PLCD4, SLC16A6, TCERG1L, ARHGEF3, SULT1C4, PNCK, RGS8, NANOS1, CFAP276, TSHZ3, ISOC1, APOC1, TMEM266, COL4A4, CAMK2D, NCALD, LEF1, EGR3, THAP10, CCDC152, ECEL1, TTC39A, KCNV1, ENOSF1, SYCE1, C8orf34, STAMBPL1, FOXO1, CFAP47, OLFM3, GPR68, NINL, SDC2, FAM149A, NEK2, TG, DDIT4L, PCED1B, GLDC, SLC27A2, TMEM132D, NECAB3, ECM1, SLCO2A1, PHACTR2, CA7, RHBDL3, CFAP77, HVCN1, TAFA2, SSTR2, RASAL1, TNNT2, FAM81A, ROBO1, PKIG, OTX2, SKAP1, CYP26A1, TBR1, HES4, MEIS2, STX19, LRRC8B, COLEC12, ANKRD24, COCH, NIPAL2, TWIST1, VAT1L, PLPP7, RRP7A, PTPRT, CCDC68, SEMA4F, TYRP1, CIMIP6, CFAP184, BHMT, TMEM120A, SYT2, WNT6, ST3GAL1, SNCB, MDGA2, KCNS2, ESRRA, DLGAP2, CHCHD6, MID2, NKAIN4, NXPH2, CEBPA, ZSCAN31, HCN1, NOP58, TMEM47, ZDHHC23, RAB27B, C1orf115, OR14I1, SCARB1, PCP4, ABCA1, TRAM2, SALL2, HTR1F, HS3ST1, DYRK3, SAMD3, LYZL4, GLIS1, ZIC3, ZNF541, CA4, GPR26, GTF2F2, CHRNA2, TAFA4, LCP2, WWP1, MAL2, PAM, STRBP, GABRA5, DTX4, DAB2, RPRM, PRKCH, VPS41, RHOQ, ANTKMT, RAPGEF4, SNTB1, NPPA, PHACTR1, SLIT3, CFAP61, TBL1X, MTHFS, IGDCC3, FNDC4, HEYL, HTR4, IPO5, BTBD8, LGALS2, ZSCAN12, KLK10, CUL3, GRIN2A, PRKCB, SCGN, GSTT1, MCHR2, GGTA1, LCE3C, SLC44A5, GLRX, BEND5, PDE3A, ANKRD34B, ATP4A, CAMKK1, KIAA1549L, ADRA1D, POU6F1, CA11, AQP5, AUTS2, STXBP4, ST6GAL2, CFAP52, CHST8, SYDE2, RFPL1, VAV3, RASL11A, HIVEP1, GNG10, SPARCL1, CACHD1, STRIP1, LRRC4C, NPY1R, NPTXR, RAPGEF2, FLVCR1, CARD6, THEMIS, DPY19L1, SCN1A, NICN1, HECA, KCNC2, AP3B2, INSYN2A, NDST3, ZNF831, CFAP100, ZMYND10, COL6A5, ARX, GPR162, SMARCD3, PTPN3, CHST9, ING1, IL12RB2, LRRK1, CTSC, CXCR4, RASL10A, GPR101, GDF11, CA10, KCNJ3, YPEL1, SEC24D, LCN15, PPM1E, ANXA8, DYDC2, IFI44, EPHB3, RSAD2, STEAP1, AMIGO2, PLD6, DMRT3, SIPA1L2, OXGR1, SLC17A7, CCNYL1, SPINK2, PGRMC1, COL26A1, SHROOM2, PENK, MAST1, RSPO3, BHLHE22, RESP18, LONRF3, SYTL5, CPVL, TKFC, WIPF3, KLK5, ACOT4, MB21D2, SERTAD4, EPHA5, TIFA, MAGI3, ZFHX3, GPR160, GPX3, SOST, OR2L8, RAD54B, VIT, CMTR2, VILL, TTC19, MPP7, GDA, PDE10A, SLA, TPST2, FES, MYH7, ASB13, GALNT17, SYP, DEFB1, LHFPL3, PTH2R, PLXND1, MAEL, EFNB2, HTR2C, CCDC88C, SLN, VANGL2, NELL1, ACLY, TANC1, OSTN, METAP1, ATP6V1B1, SH3BGRL3, CACNG3, NT5M, PDZD8, CCDC80, ATP1A1, NOS2, COL23A1, PLXNA2, FYB1, LYSMD4, BDNF, EMID1, EPB41L3, GRK3, R3HDM1, SLITRK4, KLHDC3, CHN1, RAI14, TRIM54, GLUD1, TMEM87B, CLIC6, PNPLA3, PDLIM5, TMTC1, DHDH, ARHGAP25, KBTBD11, ZFAND4, MACROD2, GRHL2, ADAMTS3, ZFP69, HTR1D, INPP5A, PYGO1, OSBPL6, ART3, TRIM48, SORCS1, CALHM1, SPTSSB, SERPINI1, APOE, RBP4, MYO15A, RIMBP2, PNO1, HERC5, RARRES1, GLCCI1, EPHB6, LEPR, TMEM74, SSX2IP, CPXM2, GRIA4, CCDC3, RPRML, ZBTB16, SERPINB6, CTXN3, CHML, ZNF677, GPR52, UNC5D, OTOGL, ZIC4, PLXNA1, CRYM, PDE7B, SAMD11, SPARC, SUSD2, CADPS2, PLXDC2, SLC35D4, JOSD1, TUBB2A, CAMK2A, TENT4A, PI4KA, NPTX1, NCK1, RAB29, KCTD1, MBP, BRPF3, NTNG1, ZDHHC22, CIDEA, FAM153A, CHODL, MLF1, DPP4, FAM111A, TINCR, TLE1, DLX6, DACH1, DIAPH2, SAG, NTN4, SIX4, LGALS1, LIX1, NETO1, RGS16, SLC8A2, AR, GRN, STK33, RTP1, SIDT1, ARHGDIG, RARB, CNTN3, ZNF462, VIP, EDA, BCO2, ASCC3, OCA2, PLEKHA4, GJB5, GBP4, TYRO3, AP4S1, PBX3, CRABP1, KCNS1, ARHGAP9, BAIAP2L2, TIAM2, SLC39A10, CUX2, POU6F2, PLAGL1, OSBPL3, EFNA5, PCOLCE2, RPE65, FBLN7, CUX1, ATP6V1C1, RNF212, EPS8, C10orf105, CNTN6, SNCAIP, LRATD1, SPOCD1, DNAH9, ERC1, KCNT2, FGF9, KIAA0408, GLUD2, INTU, DGKA, NOS1, FGF12, GPRIN1, YPEL4, HSPB3, GPR88, NANOS3, RGS6, HTR1A, BRINP2, DOCK4, ZNF706, GPR161, CCNG2, LATS2, STUM, DLX1, PRKAG3, GPRIN2, LRRN1, COL24A1, ST8SIA5, MXRA8, NT5DC1, KIF5A, SLC40A1, PLEKHH3, RGS9, MGST2, KCNC3, SV2B, GALNTL5, CMTM3, KALRN, RTKN2, CNIH3, ST3GAL5, RASIP1, SDCBP, TCEA3, BASP1, SYTL2, COL12A1, DMBX1, GPD2, FGGY, BBLN, NR3C2, GNG2, PEG10, MMD, NRN1, KCNJ8, BATF, LOXL1, MOXD1, TAL2, DUSP3, BATF3, DPF1, FHL2, ANKRD62, FAM114A1, ADTRP, BTG3, CPNE6, PHYH, TMEM268, RSPH9, PTPRR, CDH6, PID1, ANKRD6, LRRTM4, RGS4, CADM1, SATB1, PCP4L1, ZNF215, ENC1, PGBD5, MAST3, NR2F2, CTNNAL1, DDC, IL13RA1, RPS6KA5, CCDC85A, ZNHIT1, GLRX2, MED14, TMEM91, ARHGAP18, SHD, CNMD, ARG1, OPN3, KRT5, PTER, NFKBIE, NDUFA3, SST, GPR22, EHD3, ZNF497, CFAP251, TIGAR, PKIA, CENPK, DCAKD, LAMB3, NCBP2, NEUROD2, UBL3, NECTIN3, NCSTN, LSM7, ABRACL, ASCL2, PRDM8, MLIP, FAM110A, ARC, ZNF184, FKBP5, TRPC3, NRGN, CPNE9, LHX6, SEMA5B, PERP, MRTFB, XAF1, OLFM1, GRP, KITLG, ABCG5, CCKBR, CENPW, SLC22A9, CNRIP1, NRG3, CCDC196, PCDH8, MPPED1, NUAK1, RYR1, KCNN1, SLC25A12, TAFA1, PNMT, NTSR2, SLC45A4, LYPD5, C4A, ARHGAP26, KCNJ1, DLC1, CBLN4, AKAIN1, NEFL, MMP15, CHGA, RALGPS2, CFAP74, AMPH, SLC4A10, LPL, FAM13A, CDIN1, STAC, TEAD1, LRRC56, CTXN1, VIPR2, PRSS3, CYLD, PTGS2, NWD2, GOLT1A, ASGR2, SLC26A4, WDR49, LRRC49, PHEX, STARD5, CORO1A, PALMD, MCHR1, MAP2K1, CLEC4G, CNFN, ITPKA, NUCB2, RTN4RL1, GFPT2, UQCC2, BCL11A, FKTN, MX1, AACS, SCIN, MYH7B, BCL11B, TRIM36, IGFBPL1, SPATA13, AK3, BID, KCNK1, PPP1R1A, ELP4, FBXO40, MYRIP, BIRC3, ZFP36L2, PRKCE, MBLAC1, SMYD2, EBF1, GAL, HAPLN4, DPYSL3, SYT16, CEMIP, COX7A1, MMP16, FCRLB, BAIAP2, SUSD5, TCIRG1, FAM81B, STAC2, PCDH19, DRP2, GAST, TC2N, CLTA, SYT10, WNT10B, NTNG2, KCNE5, TNFRSF8, DDRGK1, DERL1, ANO3, KCNJ6, IGSF21, FZD9, ABTB1, TMEM263, CASQ1, RSPO2, EDNRB, MET, AKAP14, TMEM176A, CFC1, TMEM121B, CA12, SIX3, TTC9B, TES, NEGR1, KCNQ5, VASP, HSD11B1L, FMN1, F12, WNT7A, ADORA2A, DRD2, N4BP2, EPHX4, ALDH3A2, PLPP4, TICAM1, CLRN3, WLS, AHNAK2, BAG3, CLSTN1, SCRT1, PEBP4, GCNT4, AVPI1, BICDL2, NEURL1B, NME7, LHX2, SLC30A3, GOLGA7B, CHD5, INHBB, FBLN5, GABRA3, PM20D2, GABRA1, RCC2, IFI27L2, MCUB, FBXO33, RIMS3, SGCG, PDIA3, PAH, SYT17, SLC25A26, FNDC3A, P2RX6, SCN1B, RASGRF1, CIDEC, NKAIN3, DLGAP1, SCOC, ISM1, RILP, BMAL2, IGSF1, BAIAP3, SPRED2, MICU3, SLC17A6, HSPB8, DENND1C, GPR75, C6orf47, OBSCN, TIPE1, VAV1, ETNPPL, PRR29, STXBP5L, MAP3K13, SPAG4, ZCCHC12, KCNK12, ZC3H12C, SOWAHA, CYS1, NPC2, PCSK5, CENPVL1, SEH1L, TIMP2, GALNT9, GFRA1, FABP3, SDSL, ADAM11, SLITRK5, ALAS1, NXN, HPSE2, PGA3, ZYX, SEMA7A, TPK1, TAC3, CPNE5, CRLF1, CLCN5, PKNOX2, HS3ST2, PPL, NUDT11, NDFIP2, PRSS1, ITGB1, IRX5, GPR137C, MYB, ST3GAL6, FADS2, LUZP2, IL13RA2, PARD3, BCHE, TRIB3, ACTN2, TOX, FOXRED2, OXR1, NTS, H2AC20, ANKRD34C, MPZL1, CFAP68, ZNF697, ONECUT3, SPMIP2, DNM1, KLHL13, NR1D2, ADGRB2, FRMPD2, FXYD6, ID2, BEND6, SPTBN5, IPCEF1, HERC6, MATN3, XKR4, SLC67A1, CITED2, MESP1, CBLN2, EYA4, LYPD1, GABBR2, CFAP96, FAM131A, GPRIN3, KCTD4, DENND3, IL20RA, RHEBL1, ADGRB3, JAZF1, PON3, ADM, SLC24A3, RELL2, APBA2, KAT2B, CHRD, EYA1, PRKCG, S100A10, SIRPA, BSPRY, DHRS7C, TSPAN2, GUCA1B, FAM131B, SMCO2, CEP72, TDRD9, LRRC36, RAP1GAP2, THBS4, RAB37, GFOD1, ANKRD34A, TENT5A, KL, PDE2A, OPRM1, ARK2C, COTL1, CDC6, CYP26B1, MN1, MYOM1, RS1, MPP1, CPNE8, NELL2, SCN2A, SLIT1, CDKL1, ELAVL4, TCF7L2, CD163L1, NPPB, HR, MICAL2, ADGRA1, WFDC2, CHRNA7, HPCAL4, PDYN, MXRA7, PKP3, NEFM, SHANK1, PRKAG2, TEX30, IGFBP2, SMIM43, IL33, CHRM3, CELF2, EPHX2, SLC17A8, PKIB, DNAI3, NECAB2, FZD1, EPB41, ZNF365, FOSL2, RAVER2, GFRA2, PCDH7, NBL1, CDCA5, EEIG2, SATB2, ZNF618, GPR4, CNTNAP5, PDZRN4, KCNF1, HPCAL1, GAP43, STAT4, TBC1D10C, CREM, SNCA, CDH18, CDS2, MOB2, LNX1, DNAH2, PLCB2, PHLDB2, TMEM196, SLITRK1, KIAA1217, PRPH2, MAFB, VXN, MYO5B, VSNL1, BTN2A2, MUCL1, ACHE, RASL11B, MFNG, KCNH5, ADCYAP1, SLITRK6, PYGL, KIAA0513, UNC5A, RIBC1, FUT1, FARSA, STAT6, ASXL3, BROX, RMI2, PCDHB9, RASGEF1B, GNB4, TGFBR1, ADCK5, IRX2, PARP14, MADCAM1, BHMT2, SLC22A10, SHISAL2A, GRIA3, GNAL, RASGRF2, CRACD, KCNN2, NMU, NEUROD6, SDF2L1, NPL, TM6SF1, HTR7, COL5A2, PLEKHA1, KCNN3, CCK, KLF9, ADCY1, CCND2, MINK1, CDH9, GAS7, GABRD, DCAF6, NEUROD1, MAPK10, COL4A3, GNG13, TOB1, HTR2A, RFTN1, FAM110C, HTR3B, PALLD, TNNC2, RSPO4, ERC2, RYR3, SV2C, STARD3NL, GNG3, COL25A1, CFAP144, CD24, GPM6A, MAOB, TRAIP, ANXA11, PLCB4, SHC3, SKIDA1, NREP, LINGO2, CENPO, DIRAS3, KCNC1, GGCT, MKX, CRYBB1, NAPEPLD, FLT3, S100PBP, PGC, PDZRN3, LAMP5, FOXG1, PDP1, PKNOX1, KLF10, SSBP3, GRM4, DAGLB, LY6H, FCHSD1, CALN1, PVALB, TMT1B, MATK, RGS14, YPEL3, B3GALT2, MGLL, PRRX1, SEC61B, LIMK2, PHLDB3, SLK, HIVEP2, TRPS1, NXPH3, VSTM2L, TDO2, PRC1, ELL2, AQP1, OSBPL5, PTPRK, UQCC4, OSBPL2, DAPL1, KIF17, MYOM2, TMEM164, LAG3, CABP1, SLC24A4, TESPA1, CABYR, DPY19L3, LTK, ABCB7, EPHA4, LRRC38, CDH4, SRRM4, CRTAC1, HLCS, SEMA3A, PCSK1, TNNI3K, ADIPOR1, KCNH7, GNG4, GRIA2, CHRAC1, ATP8B1, RANGRF, PKD2L1, B9D1, SEC16B, SHOX2, RBMS1, DNAJC25-GNG10, NUDT4B, CFAP53, CIMAP3, SPX, SLCO4C1, TMEM108, NRP1, PELI2, TASP1, KCNA5, HSPB1, NEXN, LCA5, POTEF, PLXDC1, LRRC3B, GMPR, HEY2, ZFTA, SHROOM3, PTPDC1, AKT1S1, CDH11, DLX2, KLHL8, PSMB10, GREB1L, CALHM2, TRHDE, LFNG, PROK2, CDH10, SLC5A7, DNAJC5G, CLTCL1, WDR86, HECW1, FGF18, TSPAN33, EMB, RORB, ABTB2, LYNX1, ZSWIM6, GEMIN5, RBMS3, CREB3L2, NECTIN1, CYBA, IMPACT, CHAF1B, RTN1, PWWP3B, TIMP3, HS3ST4, LRFN2, METTL21C, SYCP2, CCL28, ALDH1A3, MR1, MEF2C, DDAH2, FZD3, KCNAB3, CARTPT, ATP10D, LDB2, KNG1, KCNS3, STMP1, KLK7, GRAMD2A, CFD, ATRNL1
Column: HBM-41-4730-s003.xlsx-SES0_6_pearsonR-Gene; HBM-41-4730-s003.xlsx-SES0_6_LI-Gene; HBM-41-4730-s003.xlsx-SES0_6_UI-Gene; HBM-41-4730-s003.xlsx-SES0_6_Pvalue-Gene; HBM-41-4730-s002.xlsx-GeneWeights_SE-Gene_Symbol
Caption: SES value of each gene with a high SES at the 0.6 threshold in **Supplementary file S2**  Supplementary file S2 The SES and its bootstrapped CI of high SES genes at threshold 0.6  Click here for additional data file

Paper: PMC7555066
